Paper: PMC11835817
Gene lists read by software from the paper's tables and supplementary files (Rummagene). Names were converted to human gene symbols, whatever the organism studied; row order is not kept.

Column: Datasheet1.xlsx-Sheet1-RefGene_Name
Genes (1844): ZNF75A, CLASP2, TMEM26, USP43, OPN3, ING2, PKD2L2, HSPB9, DNAJC13, APOE, PYGO1, CHST6, ALOX12, RNF10, FAM227B, DMRTB1, GPR37, STOX2, NDUFC2, RPL10L, SSMEM1, VANGL2, KRTAP17-1, EBF1, ZNF524, CPT2, HEXB, GRB10, SACS, LYSMD4, ZNF556, BKGD, GLO1, ARMCX1, NSD1, PGGT1B, ASCL2, USP45, PKD2, SYNE3, FAM47C, CDO1, NAA11, VIPR1, STX11, ZNF710, PSD3, GFRA3, LUZP4, ZNF517, TAF3, CYP4F22, P2RX4, CILP2, SLC6A2, ADGB, RASA3, SNTG2, FMNL1, QRFPR, CDH11, ADCY9, FOXR1, GLB1L3, GJA3, ABCA13, AMBRA1, M1AP, CAVIN2, SHROOM3, CSMD2, MTNR1A, RIPK4, SCT, STARD4, EZH1, ACER2, PGF, COL4A1, SPTBN4, CYP27C1, CPN1, SLC16A8, TMEM185B, IRF2BPL, KIDINS220, BHMT, C1QL3, SRPRB, POLRMT, ACYP2, ZNF26, FCRL5, ZNF622, CCDC172, GMIP, CCNG2, KDM6B, ATP13A1, KHDC3L, PAGE4, ZNF549, ATP2C2, SETD1A, AP3B2, IL20RA, LVRN, TECTA, ZNF777, COXFA4, VAV1, ZNF831, IRS1, FER1L5, DHX15, SEMA6A, MPC1, TMEM139, CBLL2, TRIO, LHCGR, WBP2NL, TMEM41A, EHD1, H3C1, PTAR1, CAPZB, C8orf76, H3C6, NIPSNAP3B, PCNX2, PROCR, LMAN2, ZNF358, PTOV1, TRIL, CCDC88C, ASB1, MIGA1, PPP1CC, ADARB2, RP1, PXDNL, MYT1L, HCN1, CPEB3, HIVEP1, CALHM3, STRA8, WIF1, FUT4, RTN4RL1, PROSER2, ADRA1D, ZBTB9, CIT, DIS3L2, RPS19BP1, CSRNP1, SLC35A3, MSH4, GPR158, CNP, PROCA1, KCNV2, APOL5, CAMTA1, EHD2, ARL2, METTL5, PAGE2, COL23A1, DLG2, MRPS22, FBN1, CACNA2D4, STIM1, SPTY2D1, VWF, KLF17, ISM1, CARD11, RASIP1, PRRT3, RAI1, TMEM170A, CCDC102A, IKZF1, HS3ST1, SLC30A1, CCDC150, UCHL1, SALL4, CLIC4, C10orf90, VAMP3, ADCK5, USP18, TMEM74, PAG1, OAT, PSTPIP1, TFDP3, ATP10D, MRC2, HSPA2, TRPM1, CDYL, ANKRD33B, ZNF311, ST8SIA5, BMP3, ALDH1L1, DVL3, NOTCH3, CEP295, KPNA5, TAOK3, CTCFL, GOLGA8B, KCTD12, AKAP10, EPG5, ZNF735, COX7A1, EHMT1, TXLNB, PIGZ, ADAMTSL3, XKR4, DSCAML1, WDR43, C1orf159, ARL10, UGT2B15, DNAJC18, GAB4, UAP1L1, AIG1, SH3BP5L, MYO3A, MAP3K13, H1-7, SETBP1, SLC35F6, COL15A1, KEAP1, ZHX2, NKD1, POM121, ZFP64, L3MBTL4, GNA14, ERC2, WIPF3, SNIP1, NWD2, CCDC167, ULK4, YWHAQ, ATP7A, CEP20, GTF2B, STK11, HHIPL2, TNFRSF21, CT83, H1-1, CYP4X1, CSGALNACT2, ZNF862, APBA1, SDK1, TRIT1, ZNF532, SLC13A4, MAP3K9, TMCC3, RPL24, RBFOX3, SLC25A17, THSD7A, QPCT, OR2AE1, ZNF785, CDH12, NANP, CYP2E1, SRP19, ZNF19, SIDT1, TMEM242, DCHS1, GFPT1, MEST, BICRA, KLHL32, VGLL4, MYO16, RAB41, ARMH3, CCDC85A, PSMD8, ASPSCR1, DHRS7C, ST18, STK10, MRPL19, SIX4, SESN2, PPP4R3C, SACK1B, CHST12, NFIX, ZNF555, GGN, ADAMTS19, XPO4, PCMT1, TXNDC15, KLHDC2, HAS1, CATSPERQ, PHLDB3, CARMIL2, SNED1, DPPA3, DDX27, KIF26B, LONRF2, AKR1E2, MRPS6, SPON1, USP39, MAGOHB, RPS26, RIGI, MUL1, COLGALT1, TECR, KRT8, DYNLT4, SNX29, HECW1, PCSK4, ANGEL2, PUS10, GZF1, POF1B, PRR23A, RTL6, GLB1L2, H1-6, CCDC90B, DCAF8L2, SFSWAP, SLC8A2, C2CD4B, SH2B2, PRR23C, SKI, APBB1IP, THNSL2, YBX1, PSMD4, KANK4, ZNF487, PHF19, GREB1, SLC25A31, NMUR2, WDR97, KCNE4, ZC3HC1, SORBS2, WWC3, ANO9, CADM4, MLLT6, ZNF672, CPE, MAGEB2, FAM184B, PARD3, PPIG, SLC68A1, DLC1, C1orf146, CBX4, BCL6B, CARNMT1, FANCC, SNRPE, CARHSP1, CRH, MEX3B, PTCHD3, TPM4, FRMPD4, RALGPS2, FAM90A1, SOX10, OSBPL10, CCT4, DIDO1, SLC9A3, FTMT, NTPCR, ZNF366, EIF4A3, UNC79, MCM5, NID1, SEC14L2, IER3, TSPAN10, B3GNT6, DAB2, ZNF331, RLBP1, ARHGAP22, SUZ12, UBN2, KATNB1, C1orf74, LGR4, TRIM71, LTO1, EPHX2, SPMIP7, SLC35F3, DIP2C, ZNF827, AICDA, ESYT3, KCNS1, EIF3M, ACTRT3, KCNB1, RAB5A, GAL3ST3, CLK2, ALG6, TRPC3, LATS2, BMI1, SWAP70, CABCOCO1, CCDC141, TBC1D16, SENP5, RESF1, CFHR4, CCKBR, FAM163A, ANKAR, TNRC18, SLC28A2, PMF1, SPIDR, BOLA1, FA2H, CASR, EXTL3, RPP21, SPMAP1, MAP3K10, GRID2IP, SERPINB5, DDX50, KCNB2, SYCP2, KHDC1L, TIE1, SERF2, ZNF574, ACTL7B, ATP6V0A2, ZNF843, PARP4, ZNF599, RGS7, GIPC3, ODAPH, SUB1, MFSD6L, RASAL3, FHOD3, C2CD5, ADGRA1, TRIB3, PSMC1, GORASP2, RRP15, TRANK1, KRT1, DEUP1, RFPL4B, ARID5B, GNA13, PCDHB4, TRAPPC10, ANKMY2, EGR1, FMN2, RASL11B, ZSWIM4, DOK6, ST6GALNAC6, SNF8, ADHFE1, RPS4Y2, PCSK9, LOXHD1, IGFBP1, E2F2, AHRR, TUBA3E, RCSD1, PRSS3, GPKOW, MXRA5, GLI3, PAFAH2, TKTL2, ENPEP, MOCOS, VSTM5, PRPF3, FSD1, HLX, CCDC40, DSCAM, SMC5, UNKL, DIPK2B, LRRC4B, HSPA6, PRSS36, IL17RA, POR, ATF6, LRBA, GATA6, BTAF1, RNASEH1, PAGE3, PDLIM1, IL17RD, SLC25A2, CENPF, B4GALNT4, UVSSA, MYH13, TAFA2, PSMB7, MIOS, CDKN2C, PTPN11, RRP1B, RBX1, TMSB4Y, DAW1, TNN, WFIKKN2, GPX6, RLF, AGPAT4, RNF17, MRGPRE, OPRD1, CDK2AP1, RNF168, EXOC3, GDPD5, VTI1B, WDR45B, IL22, EPCAM, UBE2Z, MAGEE1, SLC22A16, TTC23L, TOR4A, DCAF12, KCNG2, ZBBX, TM4SF19, MAGEA1, HDGFL1, GSPT2, ARNT2, PTDSS1, ZIM3, SNRNP70, MICU2, UHRF2, NELFA, SLC9A1, MIIP, TOPORS, GRHL2, TECPR1, SLC1A6, ARMCX4, CFAP53, DACT2, CFAP90, NEU1, ADNP2, ATP6AP2, TBKBP1, HLA-DQB2, DCAF4L2, NOP10, ARHGDIA, KRCC1, INTS15, HACD3, ARHGEF10, SERP2, CFAP20DC, SYCP1, CALML3, SLC16A12, UBXN2B, TPGS1, ZNF540, FUT1, PRKCA, ZNF697, RNF103, USP42, SFT2D3, CWC22, ZNF516, FIZ1, ZDHHC17, CT47B1, ATP8B1, NLRP2, ANKRD11, AGAP2, NYAP2, NAALADL2, MYO18B, CRACD, RBM25, KIF5A, FAM53A, CYSTM1, AKR1B1, USP46, KHDC1, ANK1, CCDC88B, MBD3, MAGEL2, DPM2, ITGA4, IMPACT, POLD3, SLC25A16, DCAF12L1, ZNF169, ZCCHC14, ZNF689, PLA2G4D, JRKL, ANO3, CNKSR3, SNRNP27, CUL1, FZD9, ZNF579, HORMAD1, JAK2, NEK4, CYP20A1, DAPK2, MAGI2, BORCS5, ECRG4, GRIP1, C1orf87, KLHL42, ZC3H12D, PTDSS2, NME8, CDC42BPG, AUH, FAM110B, MYSM1, IL17D, SLC17A7, TRIM27, AFG1L, DCAF8L1, TYR, KHDRBS1, FOXK1, PYCR2, KLHL12, ZC3H8, SLC9C1, JAKMIP2, MTSS2, PPP2R3A, ZNF57, BECN1, COL19A1, PTPRG, ZNF354C, UCN, THY1, TDRD9, QTMAN, PPP1R3F, GABRG3, CAVIN3, MTCL3, ZNF653, COG1, IRGQ, PRXL2C, KLHL24, KIAA1586, YJEFN3, METTL14, CNNM1, CDKL2, DDX56, RBM15, LRP6, ZSCAN23, SLC16A9, ZNF738, CS, SNRPD1, SEMA5A, PHAF1, TRIML1, FIGNL2, SSTR4, NYX, CCR6, EIF2AK4, ARHGEF17, CDAN1, RFK, UBE2U, FSTL1, TMEM163, KCNN4, ANKH, DDX25, PASD1, NKAIN3, RFX1, MKRN2, WDR45, CCDC86, PLXND1, VCX3A, CACNA2D1, ANO2, DAZL, NEBL, GTF3C3, KLHL6, OXCT1, ZAR1, CDH6, NDUFAF1, S100B, OSBP2, CPLX1, SLC2A5, TTLL13, FRMD4A, TOPAZ1, ME1, KCNG1, PDHA2, MREG, NOSIP, MAP7, NINJ2, KCND2, ARHGAP31, LOC728743, STN1, DNTTIP2, UBE2D1, HSD17B7, PARP11, SUPT20HL2, MEX3D, MED1, KCNT2, TGIF1, NAP1L4, TTLL7, RASGEF1B, FHOD1, MCPH1, BIN3, NEXN, NTM, BCDIN3D, LEP, TRIM42, WWOX, PEAK3, CFAP299, PRTG, CDK5R1, ZNF530, BASP1, TAF5, ZNF221, PUSL1, TRIM43B, ANTXR2, CAPN1, RYR2, MERTK, SLC19A3, USP29, FAM228A, ZNF496, OR10Q1, SOCS2, BRINP2, TNFRSF1B, SEC14L5, ACADS, BCAT1, ZFP42, RASGEF1C, SPATA16, ENPP7, IL17REL, TOP6BL, SEPHS2, ALKBH7, ECPAS, HSPA12B, ESD, ZNF787, FN3KRP, CHD7, COX6C, GABRB1, PTPRA, GEMIN5, MANBA, CDC37, ADCY5, C11orf52, TMEM168, ATP8A2, ZKSCAN3, ERCC4, THSD4, CDK19, SFMBT2, PTPRE, PPDPF, B3GNT9, CCN2, GEMIN6, PLPBP, MLNR, ZBTB46, PROSER3, CTAGE1, PPIL1, FNDC1, CLDN8, IL36R, MCCC1, TCF7L1, SLC2A10, TMEM88, OPCML, GAL3ST1, C1QTNF4, LSM10, SGF29, ARMH1, WNT7A, TERB1, PPP1R36, TEX30, ECHS1, CHST5, TRAPPC12, FUCA2, ESRP2, TMEM209, SLC6A9, TASOR, SIAH3, CCZ1B, NLRC4, OOEP, KIF2B, HSD17B1, POTED, ALOX5, MN1, RAD18, PPM1H, PNP, SEC31B, SHCBP1L, DOCK4, COX7B2, TLR5, KSR2, MGAT3, AGMO, DNAI2, BFAR, PIGB, TUBB2B, RGS22, CTU1, EIPR1, MAB21L3, MYEF2, CAPN8, HOXB7, ZBTB7A, B4GALT7, NUAK2, PRRC2A, INPP5A, SLC11A2, ZFYVE28, RPS27, BTBD2, ABCA7, OBSL1, SSX7, REC114, TEX12, NPAP1, BCL3, BST1, GPR12, GNG7, ATG16L2, LRRK1, ENTREP2, TRIP4, KLB, SSBP2, GRIN2B, TRIML2, DNAJC5G, ZRSR2, UNC13B, EXOC3L2, CCDC73, ADAM30, ATP6V1F, LPP, NUCLEOLIN, UXS1, ARHGEF28, ZNF423, ANKRD55, CYP26C1, CDPF1, GRTP1, STK32C, DCAF12L2, GINS2, CARD10, CD19, ZNF71, CCDC13, PLEKHM3, TRIM61, CUL5, JAK3, NOL12, SH2B3, SIGLEC15, ZNF878, ERO1A, RGMB, RWDD2B, MRPL28, RRP1, DDX1, PIK3CG, VPS37B, PPP1R16B, POGLUT3, BAHD1, ZNF324B, HS3ST3A1, B4GALNT3, TUBA3C, PLK2, TES, FBRSL1, EPB41L3, RNF175, MPHOSPH6, CDKL1, SLC29A3, RALBP1, TOMM20L, ERRFI1, PNPT1, ACAA2, ZNF575, NRBF2, KIAA1614, FAM47A, FAM174B, NCAN, GJA8, MAP1LC3B2, WDFY4, MMRN2, YJU2B, VMP1, DDX43, MC3R, SIPA1L3, TMEM181, PIK3R6, MAGEB10, CLCN1, AKT2, CDH5, PAQR3, EBPL, CPA2, IMMP2L, HSF1, DNAJC15, SYDE1, ARVCF, ANKRD7, TFAP4, EIF3G, THBS2, LRP1B, AGO1, TRMT10C, PDE11A, UBR3, ZNF414, HSPG2, DHX35, NACA2, CCDC117, TSPAN5, C4orf36, ANKRD9, SH3RF1, ZNF593, PYCR3, CCDC107, RTCB, MYO5C, CPAP, ZNF628, TGIF2LX, RAB3A, FGF14, LRRC8C, TEX13B, DYNC2I1, SFRP2, OTUD7A, MAP1B, HOXB3, PAQR8, SCOC, NOBOX, HECTD4, TRMT10B, ZNF774, PROX1, PCED1B, RAN, BCO1, RPS4Y1, TRERF1, RTP5, FAM107B, TUBA3D, MEX3A, MAP10, SLC25A37, RBM46, CSMD1, AATF, ZNF235, PRAM1, SOCS7, INSL6, ABCA1, TUBB2A, HEXIM2, TRIM62, ZSCAN21, RILP, TLNRD1, CHMP2B, TTC38, UBXN4, PDCL3, APCDD1L, PEX11G, ZNF585B, BMP2, CCER1, MESP1, GET1, VXN, TIPIN, SLIT3, TRIM9, JPH1, EML2, HOXA2, RPF1, ESYT2, TBC1D9, SERPINB6, MAST1, IRF2, CLYBL, S100A11, TADA2B, SCAF1, POLE4, CELSR1, MELK, GPATCH8, RAD52, ZNF784, NEURL1B, AXDND1, RETREG1, SECISBP2L, TRPV3, PDCD6, HOXA10, FBXO10, ACBD3, ANKRD30A, B3GNT3, FAM20B, SLC16A14, RBM44, KLHL20, TDRD12, TYK2, WDR53, TRPM4, NOSTRIN, CC2D2B, PADI3, ADGRD1, VPS36, LRRTM4, CHUK, TAF4, KCTD6, DRC7, GPR39, ZFP69B, ADAMTSL1, TOMM20, HMG20B, APCDD1, USP53, LIPH, BCL2L10, CCDC68, KIF5B, RBM15B, CCDC8, ZNF425, FBF1, MIMS2, CCAR1, OCA2, FANCF, NUP42, TENM4, ZNF536, CFAP77, KPRP, FKBP4, DNAJB6, RNF220, SNTG1, CHRNB2, GALNT12, MPL, FTHL17, MRPL58, AAR2, DYNLL2, KIFC1, TERB2, GREM2, TRIM44, GALNT5, CNNM4, AGBL4, HECW2, EVA1C, ENDOG, NCAPH, ZSCAN5A, C2orf42, NSUN4, LRPPRC, TRIM65, UBAC2, TWIST2, NT5DC1, FBN2, SLC38A9, DPP4, CDC42BPB, DNAAF5, PROKR1, ADAM18, EEF1AKMT1, TTC33, CRACDL, ABCA4, CPA1, THUMPD1, CLBA1, DNAH11, GPR25, PRICKLE3, PUS7, HCN3, TNS3, SYTL1, TCAF1, MYPOP, STAC, RAB40AL, ZNF267, LRRIQ4, PCGF3, ELOVL2, PDCL2, KLHL22, DNAJA2, H3-4, TGIF2LY, LLGL1, ZNF679, TSPYL2, NEK5, LMTK3, DNAH6, CDIP1, CLEC2L, MARK4, LIN7B, FLII, CGNL1, CBY2, NLK, SDC4, B4GALT3, PRR23B, DPPA2, RAB12, COL6A6, CMTM6, CAVIN1, NFE2L1, ARHGAP45, ZNF503, USP35, FAM90A20, MMP21, KIAA1671, SECTM1, GOT1, DUSP21, GNG11, MYCBPAP, SEC22B, XRCC5, RGS14, ZXDB, KLHL40, FAT3, SLC25A29, FAM178B, LRRC73, POLE2, NIPSNAP1, TLL2, PRICKLE2, RNASEH2A, CNTNAP1, RAPGEF5, SMCO4, TRIM15, GFOD1, RARRES2, RTN1, CMYA5, HPF1, HLA-DOA, VIPR2, STK24, NEURL1, PFN3, MMP28, UNC5D, OTUD6A, CFAP73, LRRN4, ADAMTS2, CFAP184, ADD3, EML5, BLOC1S1, UBALD1, DISP3, ST14, OXA1L, ACACB, RPL23, ZNF766, FIS1, PLXNC1, CBR4, EPHX4, CHAF1B, ATOH7, RB1, SIM1, SLC38A7, FAM8A1, CAPS2, WDR27, DORIP1, KIF16B, PSTK, TEX101, ZNRF3, EHBP1L1, TAFA5, OTUD3, ZNF251, USP49, RIPPLY3, MAN2B1, RELB, MAP7D1, PRKACG, UPK1B, RPL22, BFSP2, TSLIG3C, DIRAS3, CYB5B, CHCT1, GRM3, ADI1, NRSN1, KCNA3, ADAM2, ZNF184, HS3ST3B1, KRT27, GNPDA1, UCN3, FNIP2, MYO1H, UST, ZFHX4, CTDSP2, LPIN1, CDX1, ABHD8, MED25, CXCL1, WDR18, CSNK1A1L, IRS2, PAGE2B, ZMAT2, CRYBG2, BRF2, DCAF4L1, ART3, ADGRA3, GRK7, SCAF8, MAML3, ATP10A, GUCA2A, CKB, GLI2, SLAIN2, GLYATL3, ZCCHC13, FBXL7, TSPYL5, BMPER, KCNA1, ABRAXAS2, H4C7, LNPK, PSMD6, CHST13, DNER, BRAF, TMEM9, PP2D1, TIGAR, PRPS1L1, C1orf53, KPNA6, PPP1R2B, TSSC4, GDF15, CHST15, GRK5, CHCHD6, AEBP1, TMC1, PTGFRN, NUP133, BAG2, ZFTA, ZNF718, SEMA5B, DNAH8, METTL3, CLASRP, ZNF80, ZNF350, ELF2, ZNF665, TENM2, BMERB1, TMEM120A, SCAND3, ZNF589, CETN1, C9orf40, HUNK, KANK2, SGMS1, RRAGD, NMD3, FAM47B, MFHAS1, NKAPL, PLVAP, PABPN1, CRYL1, DBT, GK5, ODAD2, DCUN1D2, ADGRG4, WRAP73, RBP7, VENTX, FBXO46, PLPPR3, MYO7B, ACOT4, BRDT, CHRM5, ZNF668, ZNF275, LRMDA, HAPLN4, PALS1, FIGLA, DGKD, ENTHD1, ABCB1, KIF1A, PTPN21, ECH1, CHD9, ANKRD45, HCN2, SLC6A16, LEFTY2, DCTPP1, EBF2, YLPM1, SLC41A1, CEP15, PLEKHH1, SLC17A9, PRAG1, YOD1, GTSF1, N4BP3, ABHD14A, ACTL9, PLEKHF2, KAT6B, FBXL18, RAB40B, SLIT1, KDM4A, DENND1C, BRINP3, PPP3CC, GET4, PCGF1, F12, TMEM132D, POP7, FHIP2B, LRFN1, BNIP3, LRRN1, ZBTB17, TMEM45B, SOX9, IRAK2, KIF13B, ZC3HAV1L, SLC15A1, APC, HRH1, RNF2, EIF5A2, ZBTB12, LAMP1, ZNF490, TULP2, SALL3, ADAMTS17, ESRRB, PBX1, ADAMTS10, CHRNA10, BEND2, RFC1, TDRD1, GRIN3B, PIWIL1, PAGE1, C5orf47, POU2F2, C5orf58, CR1L, CFAP45, LHFPL2, EZR, SOX15, SNCAIP, ZNF835, CNEP1R1, TRIM58, SFRP5, PXDN, GK2, CYP4V2, PIGH, DPPA5, CALCB, MALSU1, NEK9, ATL3, STXBP5L, DLGAP1, PARP12, SCFD2, KIF7, EPRS1, ELSPBP1, MAGEB16, FAM124A, PYROXD2, VPS45, MORC1, NOP53, ZNF578, LEKR1, WNK2, ZFPM1, HLCS, EXOC8, BST2, CCNB1, AXIN2, SIRT1, VGLL3, RMDN2, NLRP14, GRIN2D, PODXL2, NECTIN4, GGT7, NFYB, MYORG, PDZRN3, POU2AF2, SAAL1, ZNF282, MRPL15, TRIM60, SLC20A2, CRBN, CHD6, ST8SIA6, KRTAP19-5, ACTBL2, HOXA5, KLHL33, RPSA2, CHRNB3, TRPS1, UNC13A, PARD6B, OR2L13, ZNF467, DDAH2, GAB2, ZFP69, NOAZFP, GPR160, NT5C, PON3, ZNF853, BTBD18, GLT1D1, HSBP1, C12orf75, NAGLU, MRPS17, PCDHB1, DEF6, ELP6, ZFR, VPS18, THBS4, C3orf62, EXOC6B, ZNF354B, USP12, GALM, GPR68, CFAP410, TMEM268, SP3, PDSS1, WDR64, IGFBP7, RASGRF2, HCAR1, SLC4A2, PDZD2, CASZ1, POTEF, ZNF324, ZNF775, CDH4, HOXA3, ERP44, LPCAT1, RPL22L1, ENTREP1, TOP1, ZBTB7C, SLC9A9, TNFAIP2, PNLIPRP1, HLA-G, HTR3E, SOHLH2, NAV3, CYP2F1, PNLDC1, SRPK2, SHC2, RIN3, DCP1B, CC2D1B, GIMAP1, ITGB5, AHDC1, SERTAD3, SNTB1, TBC1D1, H1-0, SCAP, OR10C1, SNX8, CACNA1B, ICMT, NHSL3, RUBCN, SYCP3, PELI1, PRRT1, NOVA2, DNAJC27, GINS4, SYCP2L, DLGAP2, PPP2R2C, SHANK3, SOWAHA, TXNRD1, CNTN4, RDH11, IFT38, EBF3, SLC46A1, CRIM1, CELF6, PTBP2, ABCF3, MRM3, OPA3, KRT12, H4C6, TAF7, BNC1, MGMT, CHST3, MAMSTR, FMR1NB, ABT1, EVPL, METTL16, RPS6KL1, SLC27A3, FCHSD1, ELAC1, CXADR, MALL, MRPS14, EZHIP, VTI1A, PACC1, KIF6, RLN1, PSKH2, WDR88, HOXA4, PARP1, FZR1, DYNC1H1, CLPB, CAMSAP1, REM2, NIFK, XRCC2, RFPL3, PER3, KRT86, HNRNPH1, SDS, ADAMTS5, MRPS28, DND1, DHRS11, GFM1, OPRK1, ELAVL4, KIF3A, LMTK1, EFR3A, EEPD1, DPP9, SLC6A1, MRPL45, GALNT8, MINPP1, PPIH, GSTA4, CCN1, SACK1D, SLC27A1, UNC93B1, SAFB2, TRH, MYO15A, EOGT, IBA57, ZNF319, SLC25A33, DRC11, MSGN1, NOLC1, TDRP, PDE7B, ATP6V0D1, GXYLT2, ZSCAN10, EDAR, TG, REDIC1, GJC2, GUCY2D, NHLH1, NGB, GPSM2, RHOXF1, PIGU, PTGDR2, NTAN1, NAIF1, EPHX1, MAEL, MFSD11, UBAP2, TNFRSF1A, MAGED1, PLSCR3, WASHC3, TGFB1, CUEDC1, HMHB1, TNFRSF10A, TAMALIN, NGFR, SDCCAG8, BTBD8
